Paper: PMC13254627
Source: Rummagene, which extracts columns of genes from supplementary tables. Genes are given as human symbols even where the study used another organism, and not in the table's order.

Column: v1.xml-Table_2-Unnamed_4
Genes (9): AIM2, FKBP5, GMCL1, MAPRE2, PRKCH, SLC45A3, SREBF1, TMEM167B, ZGPAT

Column: v1.xml-Table_2-Unnamed_14
Genes (8): EPHA4, SIPA1L3, TMEM223, TSPAN18, TTN, WDR97, ZMYND8, ZNF221

Column: v1.xml-Table_3-Unnamed_4
Genes (11): AIM2, ARK2C, FKBP5, GBF1, KLF12, NPHP3, PRKCH, SLC45A3, SPATA20, SREBF1, TMEM102

Column: v1.xml-Table_3-Unnamed_14
Genes (11): CBX7, CCND3, GNAI2, HMCN1, MAPRE2, NLGN3, PNMT, PRKCH, SLC45A3, SYS1, ZGPAT
